Paper: PMC5668671
Source: Rummagene, which extracts columns of genes from supplementary tables. Genes are given as human symbols even where the study used another organism, and not in the table's order.

Column: sigtrans201755.nxml--TLRs
Caption: and high mobility group box 1 protein.11 TLRs and their ligands are shown in **Table 1**  TLRs and their ligandsTLR1/2TLR2TLR2/6TLR3/7/8TLR4TLR5TLR9TLR10TLR11
Genes (5): TLR9 TLR4 TLR10 TLR5 TLR2
